Source: Rummagene, which extracts columns of genes from supplementary tables. Genes are given as human symbols even where the study used another organism, and not in the table's order.

Genes (8): ASB5 IRS2 MSTN PPRC1 PRKAA2 TP53TG5 VGLL2 WNT9A
Column: pone.0206131.s006.xls-S6_Table-S6_Table_The_Fold_Change_of_RNA-seq_and_qRT-PCR
Caption: The fold change of RNA-seq and qRT-PCR.(XLS)  Click here for additional data file

Paper: PMC6221307
